Source: Rummagene, which extracts columns of genes from supplementary tables. Genes are given as human symbols even where the study used another organism, and not in the table's order.

Genes (77): ESR1 CREBBP IGF2R BRD3 KMT2C FOXP4 NOTCH2 SMARCA4 BCL2L2 EML4 TET1 LTF EPHB4 ERCC5 MLH1 XPC IKBKE FANCD2 TNK2 NOTCH4 MTRR ERBB4 PARP1 ITGB2 TSHR KNL1 PTCH1 HSP90AA1 EGFR PKHD1 GUCY1A2 CYLD DAXX IGF1R PDE4DIP CDH2 TSC1 FGFR4 FLT3 LRP1B PBX1 DCC KDR TFE3 MYH11 NOTCH1 PIK3C2B IDH2 SYNE1 POU5F1 LIFR MET HIF1A TGM7 ADGRB3 SETD2 FLT1 NUP98 CARD11 EP300 TRRAP FOXO1 EP400 RET FANCA SMARCB1 PMS2 RNF213 BCL6 PPARG DST SAMD9 EPHA3 KMT2D PDGFRA NIN EXT1
Column: CAS-110-2992-s001.xlsx-Sheet1-Table_S1_List_of_somatic_single_nucleotide_variants_identified_by_targeted_sequencing_of_409_cancer-related_genes
Caption: Click here for additional data file

Paper: PMC6726688
